Paper: PMC6396392
Gene lists read by software from the paper's tables and supplementary files (Rummagene). Names were converted to human gene symbols, whatever the organism studied; row order is not kept.

Column: ol-17-03-3323.nxml--Gene
Caption: samples. We identified four and ten variants in the diagnosis and relapse samples, respectively (**Tables I**)  Mutation calls of targeted capture sequencingALKATRFLT4EZH2TSC2MYH4AXLTIAM1ERG
Genes (9): FLT4, TIAM1, TSC2, ERG, ATR, ALK, MYH4, EZH2, AXL
